Paper: PMC5650401
Source: Rummagene, which extracts columns of genes from supplementary tables. Genes are given as human symbols even where the study used another organism, and not in the table's order.

Column: oncotarget-08-75076-s004.xlsx-dataDEGs_top_100-Supplementary_Table_3_Top_100_genes_differentially_expressed_in_tumor_samples_with_high_and_low_CDHR5_mRNA_expression
Caption: low CDHR5 mRNA expression using the cut-off for transcript number from our prognostic studies (**Supplementary Table 3**)
Genes (97): ALLC, ALPG, ALPI, ANKFN1, AQP6, ART1, ASPDH, ATP6V0A4, ATP6V0D2, ATP6V1G3, BSND, C11orf86, CALCA, CASP14, CCKAR, CDHR2, CFTR, CGA, CLDN8, CNMD, CPN2, CRABP1, CRISP3, CRYBB3, CTNNA2, CYP2A6, CYP4A11, CYP4A22, DMRT2, ENPP7, EPS8L3, FADS6, FBN3, FOXI1, G6PC1, GLTPD2, GPRC6A, GPT, HEPACAM2, HRG, IRS4, LCN1, LHX3, LHX9, LRRTM1, MAGEC2, MOG, MOGAT3, MS4A10, MUC17, MYO1A, NKX6-1, NLRP6, NXF2, PAGE1, PAGE2B, PAGE5, PASD1, PAX9, PGC, PIP, PKLR, PLA2G4F, PPP1R14D, PRSS38, PSG4, PSG5, PSG9, REG1B, REG3A, RHBG, RHCG, S100G, SCRT1, SFTPB, SLC1A6, SLC22A12, SLC22A6, SLC22A7, SLC23A3, SLC26A7, SLC39A5, SLC5A1, SLC6A19, SSX1, SSX2, STAP1, TM4SF5, TMEM174, TMEM213, TMEM82, TPD52L3, TREH, UGT2A1, VCY, VIL1, XAGE1B

Column: oncotarget-08-75076-s003.xlsx-top100_correlation-Supplementary_Table_2_Top_100_Genes_mRNA_expression_of_which_is_highly_correlated_to_mRNA_expression_of_CDHR5
Caption: CDHR5. Briefly, we have taken mRNA expression data of all genes evaluated using RNAseq (**2**)
Genes (98): ACBD4, ACY1, ACY3, AGT, AGXT2, ALPI, ANKS4B, AP1S2, ARHGAP29, ARHGEF16, ARHGEF2, ARHGEF3, ATP8B1, BNIP2, CACUL1, CAMSAP3, CD200, CD302, CDHR2, CDYL, CEP170, CEP76, CES2, CLRN3, CPN2, CRAT, CRYBG3, DISC1, DNAJC10, ENAH, ENPP7, EOGT, ERBB3, ETV5, EVI5, FCHSD2, FUT6, G6PC1, GALM, GJB1, GPT, HDAC6, HDGFL3, HECA, HIF1A, HNF1A, HPN, HSF2, IL22RA1, ITGB1, KBTBD2, KHK, KLC1, KLC4, KPNA1, LRIG1, MARVELD3, MEX3B, MOGAT3, MST1, NIBAN1, NLRP6, NXPE3, PDE4B, PECR, PKLR, PLEKHO2, PLS3, POGLUT1, RAB31, RBMS1, RCN2, RIOX2, RYK, SLC23A3, SLC26A1, SLC37A4, SLC39A5, SLC5A10, SLC67A1, SLC6A13, STBD1, TECR, TLE4, TM4SF5, TM6SF2, TMEM120A, TMEM37, TMEM82, TOP2B, TREH, TRIM37, TWSG1, UBE2E1, UBP1, USH1C, WDR82, ZNF532
